Paper: PMC4484464
Source: Rummagene, which extracts columns of genes from supplementary tables. Genes are given as human symbols even where the study used another organism, and not in the table's order.

Column: oncotarget-06-11395-s003.xlsx-Sheet1-Unnamed_3
Caption: cells under normoxia and hypoxia (Table S3). The overlapping genes (662 genes, Figure S1, **Table S4**)
Genes (1390): AACS, AARSD1, AATF, ABAT, ABCB7, ABCC3, ABCD1, ABCG2, ABHD10, ABHD12, ABI2, ACACA, ACAD9, ACBD6, ACO1, ACOT11, ACOT8, ACSM1, ACSM5, ACTL6A, ADA, ADAM12, ADAMTS1, ADAMTS10, ADAMTS15, ADAMTS2, ADAMTS9, ADAMTSL1, ADAMTSL3, ADAMTSL5, ADGRA3, ADGRL1, ADHFE1, ADM, ADTRP, AFAP1, AFF4, AFTPH, AGA, AGO3, AGPAT3, AHNAK2, AHR, AHSA1, AIF1L, AIFM1, AK4, AK5, AKAP10, ALPK3, ALS2, ALS2CL, AMACR, AMMECR1, AMPH, AMZ1, ANAPC1, ANK2, ANKAR, ANKEF1, ANKRA2, ANKRD1, ANKRD10, ANKRD27, ANKRD29, ANKRD40, ANKRD6, ANP32A, ANP32D, ANPEP, ANTXR1, ANXA8L1, AP1M2, AP2B1, APBB1IP, APEX1, APLP1, APOBEC3B, APOBEC3C, APOL1, ARAP1, ARF5, ARFGAP2, ARFGEF2, ARFGEF3, ARGLU1, ARHGAP12, ARHGAP19, ARHGAP6, ARHGDIB, ARHGEF10, ARHGEF39, ARHGEF6, ARIH2, ARK2C, ARL15, ARL17A, ARL4C, ARL4D, ARMC2, ARMCX6, ARPC1A, ARPC5, ARRB2, ARRDC1, ARRDC3, AS3MT, ASCC1, ASF1A, ASXL1, ASXL2, ATF2, ATG4B, ATG7, ATN1, ATP10A, ATP11A, ATP13A1, ATP1A3, ATP2B1, ATP6V0C, ATP6V0E2, ATP6V1E1, ATP6V1H, ATP8B1, ATRN, ATXN1, ATXN7L3, ATXN7L3B, AURKB, B3GAT3, B3GNT9, B4GALT5, BAIAP2L1, BATF3, BBS2, BBS4, BBS5, BCO1, BDH2, BDKRB2, BEND7, BLMH, BLTP2, BLVRA, BMERB1, BMP1, BMPR1A, BMPR1B, BNC1, BNIP1, BNIP3L, BOC, BOK, BORA, BPHL, BSPH1, BST1, BTC, BTG1, BTG4, C12orf57, C15orf40, C17orf75, C1QL1, C1QTNF1, C1QTNF3, C1orf21, C1orf53, C4orf46, C5orf24, C6orf89, CA13, CACNA1C, CACNB4, CAMKMT, CAMTA2, CAP2, CAPN10, CAPN5, CASC3, CASP9, CASTOR1, CBR4, CBS, CBX2, CC2D2B, CCBE1, CCDC148, CCDC24, CCDC43, CCDC88C, CCDC93, CCDC9B, CCL4L1, CCNB1IP1, CCND1, CCNG1, CCT6A, CCZ1, CD109, CD300LF, CDC16, CDC42EP2, CDCP1, CDHR1, CDK12, CDK13, CDK14, CDK8, CDKAL1, CDON, CDS2, CDYL, CEMIP2, CENPN, CENPS-CORT, CEP15, CERS6, CES2, CFAP20DC, CGNL1, CHAMP1, CHD6, CHD8, CHM, CHMP4A, CHMP6, CHST11, CIART, CISD1, CKAP2, CKS1B, CLCA4, CLCC1, CLCN3, CLOCK, CLVS2, CNN2, CNRIP1, COA3, COA5, COA7, COG5, COG8, COL4A1, COL4A2, COL4A5, COL6A3, COMMD6, COPG2, COPRS, COPS6, COPZ2, CORO2A, COX11, COX6A1, COXFA4L3, CP, CPA5, CPAP, CRBN, CREB1, CREBL2, CREBRF, CRLF3, CSF1, CSNK1G3, CSRP1, CTC1, CTHRC1, CTPS2, CUL1, CUL4A, CXCL1, CXCL2, CXCL5, CXCL8, CXorf38, CYP2E1, CYP2U1, CYP4F11, CYP4V2, DAAM1, DAB2IP, DACT1, DAP, DBNL, DCAF11, DCAF15, DCAF6, DCTD, DCTN1, DCTN3, DCUN1D2, DDAH1, DDAH2, DDIT4L, DDR1, DDX27, DDX47, DECR2, DENND1B, DEPP1, DERL3, DGKA, DGKH, DHRS1, DHRS7B, DHRS9, DHX16, DHX8, DIAPH3, DIRAS2, DIXDC1, DLG4, DLST, DMAC2L, DMD, DMGDH, DMTN, DNAAF11, DNAAF5, DNAJB1, DNAJB13, DNAJB4, DNAJC1, DNAJC12, DNAJC14, DNAJC15, DNAJC18, DNAJC28, DNASE1, DNASE2, DNM1L, DOCK2, DOCK9, DOK4, DPH6, DPYSL2, DRC4, DSE, DSTN, DTX3L, DUSP10, DUSP12, DUSP3, DUSP7, DYM, DYNC1H1, DYNC1I2, ECHS1, ECM1, EDA2R, EDC3, EDIL3, EEF1A1, EEF1AKMT1, EEF2KMT, EFHD2, EGFLAM, EGLN3, EHD2, EHD3, EID3, EIF1, EIF2AK1, EIF3B, EIF4G3, ELAC1, ELF1, ELK3, ELMO2, ELOA, ELP5, EMC10, EMC4, EMC9, ENOSF1, ENPEP, ENTPD1, ENTPD4, EPB41, EPB41L5, EPCAM, EPDR1, EPHA4, EPHX2, EPHX4, EPRS1, ERAL1, EREG, ERICH3, ERO1A, ESD, EVC2, EXD2, EXOSC8, EYS, F2, F2RL1, F8, FABP6, FADS3, FAH, FAM163B, FAM171B, FAM174B, FAM185A, FAM199X, FAM20C, FAM217B, FAM50B, FAM81A, FAM86B1, FAM89A, FAM90A7, FARP1, FARP2, FARS2, FASTK, FBN1, FBXL3, FBXO8, FDXR, FEZ1, FIGN, FILIP1L, FKBP7, FLG, FLNA, FMN1, FMO4, FN3K, FNDC3A, FNDC4, FNIP2, FOXA1, FOXA2, FOXK1, FOXL1, FOXO3B, FRK, FRMD4A, FRS2, FRY, FRYL, FSCN1, FURIN, FXYD4, G0S2, G6PC3, GABARAP, GABARAPL2, GADD45B, GALNS, GALNT11, GALNT18, GALNT7, GATA3, GATD1, GCNT4, GDAP1, GDF11, GDPGP1, GGA2, GGCX, GIGYF2, GINS1, GLIS1, GLRX, GLT8D2, GLUD2, GLYR1, GMEB2, GNA11, GNB5, GNG4, GNPDA1, GNPTAB, GOPC, GORASP1, GOSR2, GPALPP1, GPANK1, GPC4, GPHN, GPR107, GPR132, GPR180, GPR78, GPX3, GRAMD1C, GRAP, GRB10, GRB14, GRIP1, GSS, GSTM2, GSTM3, GSTP1, GSTT2, GSTZ1, GTPBP2, GTSE1, GUCA1C, GULP1, H1-3, H2AX, H4C9, HAS2, HECTD2, HECTD4, HEMK2, HEY2, HIF1A, HINT2, HIVEP2, HK2, HLA-DMB, HLF, HMCES, HMGN1, HNRNPC, HOGA1, HOOK1, HOXA2, HOXA3, HOXA4, HOXA7, HOXD10, HOXD11, HPGD, HPSE, HROB, HSD17B12, HSP90AB1, HSPH1, IDH2, IFI27, IFI27L2, IFIT1, IFITM2, IFNAR2, IFNGR2, IFT20, IGBP1, IGF2BP2, IGFBP4, IL10RB, IL17RD, IL18, IL18BP, IL1R1, IL1R2, IL27RA, IL6, IL6R, IMPACT, IMPDH2, ING2, INPP4A, INPP4B, INTS1, INTS15, INTS6, IPPK, IRF2, IRS1, IRS2, ITCH, ITFG2, ITGA3, ITGA6, ITPR1, JCAD, JPH1, KANSL2, KANSL3, KAT6B, KATNAL1, KBTBD3, KCNC4, KCNH2, KCNIP1, KCNMA1, KCTD4, KDM5B, KHDC4, KIAA0319L, KIAA0513, KIF2C, KLF12, KLHL4, KPNA3, KPNA5, KPNB1, KRT19, KRTAP27-1, L1CAM, L3HYPDH, LAMP1, LAPTM4B, LASP1, LATS1, LCOR, LEF1, LFNG, LGALS3, LGALSL, LHFPL6, LIFR, LIG3, LIN9, LMAN2, LNX2, LONRF3, LPAR1, LPCAT4, LPIN2, LRIG1, LRRC14, LRRC31, LRRC59, LRRC8A, LRRFIP1, LSM4, LSM5, LTBP1, LTBP3, LURAP1L, LY96, MACROH2A1, MAD1L1, MAGEC3, MAMDC4, MAP2K3, MAP3K12, MAP3K4, MAP3K5, MAP3K7CL, MAP3K8, MAPK1IP1L, MAPRE1, MARF1, MAST3, MAU2, MAVS, MBD4, MBD5, MCCC1, MCOLN2, MCOLN3, MDGA2, MDH1B, ME1, MEA1, MECOM, MED1, MED12, MED16, MED21, MED24, MED4, MELTF, MEST, MET, METAP1D, METTL17, METTL23, METTL3, MEX3C, MFF, MGAT4A, MGMT, MGST3, MICAL3, MINDY4, MINK1, MIOS, MIS18A, MLEC, MLLT6, MLPH, MMADHC, MMP13, MMP2, MOCOS, MON1B, MORC4, MORN2, MOXD1, MPHOSPH8, MRC2, MRGBP, MRM2, MRPL10, MRPL34, MRPL45, MRPL46, MRPL50, MRPL52, MRPL57, MRPS5, MSC, MSH5, MSI1, MSL1, MSN, MSRB3, MT-CO3, MTIF3, MTMR11, MTMR6, MXRA5, MYG1, MYL12B, MYO1B, MYO1C, N4BP2L2, NAA30, NAGA, NAPA, NBL1, NBR1, NCAPH, NCKAP1, NCOA2, NCOA3, NCOA4, NCOR1, NCSTN, NDC1, NDFIP2, NDRG1, NDRG3, NDUFB3, NDUFB8, NDUFS1, NDUFS2, NECAP2, NEDD9, NEK3, NEK4, NELFCD, NEMP2, NEUROG1, NF1, NFE2L1, NFIB, NFKBIA, NGDN, NHERF2, NID2, NIF3L1, NIPAL2, NIPSNAP3A, NKIRAS2, NME3, NMNAT2, NMT1, NOL6, NOL7, NONO, NPEPPS, NPL, NR0B1, NR1D2, NR2F2, NRM, NRP2, NRXN3, NSFL1C, NTNG2, NTRK3, NUBPL, NUDT11, NUDT13, NUDT5, NUDT7, NUP58, NXPH1, NXT2, OBI1, ODR4, ONECUT2, OR2T6, OR4A15, OR52A5, OR52B4, OSBPL11, OSBPL6, OTUD3, OXA1L, P2RY2, P2RY6, P3H2, P3H4, P4HA1, P4HB, PAG1, PAN3, PARD6G, PARL, PARP3, PARP4, PATJ, PATZ1, PAX6, PBDC1, PBLD, PBX3, PCCA, PCDH12, PCDHB2, PCGF1, PCGF2, PCID2, PCMTD2, PCOLCE2, PCSK4, PCSK5, PCYOX1, PCYOX1L, PDE10A, PDE11A, PDE4DIP, PDE6D, PDGFA, PDIA4, PDIA6, PDK3, PDLIM1, PDS5B, PEDS1, PFDN1, PGAP6, PGK1, PGLYRP2, PGM1, PGPEP1, PHF14, PHRF1, PIAS1, PIAS2, PIGM, PIGO, PIGS, PIGV, PIGW, PIK3AP1, PIKFYVE, PIN1, PIP4K2B, PIP4P1, PKD1L3, PKP3, PLA2R1, PLCB1, PLCE1, PLCXD1, PLEKHH2, PLPP3, PLPP6, PLXDC2, PMP22, PMPCB, PNLIPRP3, POGLUT2, POLDIP2, POLH, POLR1C, POLR1D, POLR1H, POLR2A, POLR2G, PORCN, POU4F1, PPFIBP2, PPIL6, PPM1B, PPP1R21, PPP1R26, PPP1R3D, PPP1R3E, PPP1R7, PPP2R5E, PPP4R4, PPT1, PRDX2, PRDX3, PREPL, PRKAB1, PRKCI, PRKCQ, PRMT2IP, PRMT5, PRMT6, PROCR, PROSER1, PRPF18, PRR3, PRR5L, PRRC2B, PRRG1, PRRG4, PSG5, PSG7, PSMA6, PSMB3, PSMB5, PSMD11, PSMD14, PSMD3, PSMD6, PSMF1, PSPC1, PTBP2, PTBP3, PTDSS1, PTER, PTGFRN, PTGIS, PTHLH, PTMS, PTOV1, PTPN1, PTPN18, PTPN22, PTPN3, PTPN4, PTPN6, PTPN9, PTPRK, PTPRU, PTX3, PYGB, QKI, QRFPR, QRSL1, R3HDM1, RAB26, RAB29, RAB2B, RAB31, RAB36, RAB3D, RAB5A, RAB5IF, RAD51D, RAPGEF2, RAPGEF3, RARRES1, RARS2, RASSF4, RB1, RBCK1, RBM15B, RBM42, RBMS1, RBMX, RC3H2, RCBTB1, RCCD1, REEP6, REPS1, RETREG3, RFC3, RFFL, RFT1, RFTN1, RFX5, RGL2, RGL3, RGS17, RGS19, RHBDF1, RHBDF2, RHOF, RIC8A, RILPL2, RIMS1, RIN1, RING1, RIOK3, RIPK4, RMI2, RMND5A, RNASEK, RNASEL, RNASET2, RNF149, RNF207, RNF213, RNF31, ROBO1, ROR1, ROR2, RPA1, RPL14, RPL15, RPL17, RPL23, RPL27, RPL41, RPL5, RPS12, RPS23, RPS4X, RPS4Y2, RPS6, RPS6KA2, RRAD, RRP15, RRP36, RSRP1, RSU1, RTN2, RTN4IP1, RTN4R, RTN4RL2, RUNDC1, RUNX1, RUNX2, S1PR1, SAA1, SAMD12, SAMHD1, SAP18, SARM1, SASH1, SCG5, SCRN1, SDC2, SDCBP, SDF2, SDK1, SEC16B, SEMA4F, SEMA5B, SERPINA1, SERPINB9, SERPIND1, SERTAD1, SFMBT1, SFMBT2, SFR1, SFSWAP, SH3BGRL2, SH3BP5, SH3PXD2B, SHC1, SHC3, SHISA2, SHKBP1, SHLD1, SIK1, SIPA1L2, SIRPA, SKA3, SLA2, SLAMF6, SLC16A1, SLC16A12, SLC16A2, SLC16A4, SLC19A3, SLC22A15, SLC23A2, SLC25A15, SLC25A39, SLC26A7, SLC2A1, SLC2A9, SLC35A1, SLC35A5, SLC35D4, SLC35E3, SLC38A5, SLC39A9, SLC43A1, SLC43A3, SLC47A2, SLC4A3, SLC5A6, SLC68A1, SLC6A12, SLC6A9, SLC71A2, SLC7A6, SLC8A1, SLC9A7, SLC9A9, SLCO2A1, SLCO4C1, SLFN11, SLIT2, SMAD5, SMARCA1, SMARCA2, SMARCAL1, SMARCD1, SMARCE1, SMIM14, SMIM8, SMN1, SMOX, SMPD4, SMU1, SNAP25, SNAPC1, SNRNP200, SNRNP48, SNRPN, SNX12, SOD1, SORBS1, SOX13, SOX2, SP2, SP4, SPAG4, SPAG6, SPART, SPC25, SPCS1, SPECC1, SPIN3, SPIN4, SPNS2, SQOR, SRGN, SS18, SS18L1, SSX2, ST6GALNAC2, ST6GALNAC3, STAMBP, STARD3, STC1, STEAP1, STING1, STK11IP, STK17A, STK24, STK33, STMN1, STRAP, STS, STYXL1, SUGT1, SUMF2, SUN1, SUPT16H, SUPT20H, SUPT3H, SUPT6H, SUSD1, SYK, SYNCRIP, SYNE3, SYNRG, SYT12, SZRD1, TACC2, TADA2A, TAF11, TAF4B, TAF7, TAGLN, TAPBP, TAPT1, TATDN2, TBC1D1, TBC1D23, TBP, TBX15, TCEANC2, TCERG1, TCF4, TCF7, TCOF1, TCTN2, TDRD3, TEFM, TENT5A, TERF1, TEX15, TEX30, TFAP2A, TFAP2C, TFB1M, TFDP1, TFPI2, TFR2, TGFBRAP1, TGOLN2, THAP1, THBS1, THUMPD3, TIMM21, TINAG, TINF2, TJAP1, TLCD1, TLN2, TLR2, TM2D3, TM9SF1, TMBIM1, TMED10, TMED5, TMEM106A, TMEM109, TMEM127, TMEM141, TMEM144, TMEM14B, TMEM158, TMEM171, TMEM185B, TMEM192, TMEM212, TMEM237, TMEM37, TMEM43, TMEM71, TMEM89, TMEM94, TMEM98, TMLHE, TMOD2, TMTC4, TNFAIP3, TNFAIP8, TNFRSF11B, TNFSF10, TNFSF15, TNIP1, TNKS2, TNNI3K, TNNT1, TOMM7, TOP1, TOX, TOX4, TP53, TP53BP2, TP53RK, TPGS2, TPP2, TPRN, TPT1, TRABD2A, TRAF3IP2, TRAFD1, TRAPPC1, TRAPPC11, TRDMT1, TRIB2, TRIM39, TRIM43, TRIM44, TRIM45, TRIM6-TRIM34, TRIM9, TRPC1, TRPM4, TRPS1, TRPV4, TRRAP, TSPAN15, TSPAN2, TTC5, TTL, TTLL4, TUBGCP2, TUBGCP3, TULP4, TXLNA, TXNDC11, TXNL4A, TYW2, UBE2C, UBE2D1, UBE2E1, UBE2G1, UBE2O, UBE3B, UBN1, UBXN4, UFSP2, UGGT1, ULK2, UNKL, UPP1, UQCC1, UQCRC1, UQCRH, USP18, USP31, USP39, USP42, USP48, USP54, USPL1, UTP18, UTP6, VAMP2, VAMP7, VCP, VGLL4, VHL, VIPAS39, VMA12, VOPP1, VPS36, VPS52, VRK1, VSTM4, VWA5A, VWA8, VXN, WAPL, WASF3, WASHC4, WDR12, WDR46, WDR55, WHRN, WNK1, WRNIP1, WTAP, WWC2, XAF1, XPO4, XPOT, XYLT2, YARS2, YEATS2, YIF1A, YWHAB, ZBTB2, ZBTB3, ZC3H12A, ZDHHC13, ZDHHC20, ZDHHC4, ZDHHC7, ZDHHC9, ZFAND2A, ZFAND6, ZFPM2, ZMAT3, ZMIZ2, ZMYM2, ZMYND8, ZNF140, ZNF207, ZNF212, ZNF236, ZNF274, ZNF324, ZNF33B, ZNF384, ZNF385A, ZNF395, ZNF486, ZNF490, ZNF511, ZNF516, ZNF594, ZNF606, ZNF619, ZNF630, ZNF674, ZNF695, ZNF713, ZNF726, ZNF746, ZNF770, ZNF85, ZNFX1, ZNHIT3, ZSCAN18, ZSCAN2, ZSCAN26, ZSCAN32, ZSWIM1, ZZEF1

Column: oncotarget-06-11395-s002.xlsx-Sheet1-Unnamed_4
Caption: levels of gene expression significantly differed between the cell systems and culture conditions used (**Table S2**)
Genes (1402): AACS, AARSD1, AATF, ABAT, ABCB7, ABCC3, ABCD1, ABCG2, ABHD10, ABHD12, ABI2, ACACA, ACAD9, ACBD6, ACO1, ACOT11, ACOT8, ACSM1, ACSM5, ACTL6A, ADA, ADAM12, ADAMTS1, ADAMTS10, ADAMTS15, ADAMTS2, ADAMTS9, ADAMTSL1, ADAMTSL3, ADAMTSL5, ADGRA3, ADGRL1, ADHFE1, ADM, ADTRP, AFAP1, AFF4, AFTPH, AGA, AGO3, AGPAT3, AHNAK2, AHR, AHSA1, AIF1L, AIFM1, AK4, AK5, AKAP10, ALPK3, ALS2, ALS2CL, AMACR, AMMECR1, AMPH, AMZ1, ANAPC1, ANK2, ANKAR, ANKEF1, ANKRA2, ANKRD1, ANKRD10, ANKRD27, ANKRD29, ANKRD40, ANKRD6, ANP32A, ANP32D, ANPEP, ANTXR1, ANXA8L1, AP1M2, AP2B1, APBB1IP, APEX1, APLP1, APOBEC3B, APOBEC3C, APOL1, ARAP1, ARF5, ARFGAP2, ARFGEF2, ARFGEF3, ARGLU1, ARHGAP12, ARHGAP19, ARHGAP6, ARHGDIB, ARHGEF10, ARHGEF39, ARHGEF6, ARIH2, ARK2C, ARL15, ARL17A, ARL4C, ARL4D, ARMC2, ARMCX6, ARPC1A, ARPC5, ARRB2, ARRDC1, ARRDC3, AS3MT, ASCC1, ASF1A, ASXL1, ASXL2, ATF2, ATF6B, ATG4B, ATG7, ATN1, ATP10A, ATP11A, ATP13A1, ATP1A3, ATP2B1, ATP6V0C, ATP6V0E2, ATP6V1E1, ATP6V1H, ATP8B1, ATRN, ATXN1, ATXN7L3, ATXN7L3B, AURKB, B3GAT3, B3GNT9, B4GALT5, BAIAP2L1, BATF3, BBS2, BBS4, BBS5, BCO1, BDH2, BDKRB2, BEND7, BLMH, BLTP2, BLVRA, BMERB1, BMP1, BMPR1A, BMPR1B, BNC1, BNIP1, BNIP3L, BOC, BOK, BORA, BPHL, BSPH1, BST1, BTC, BTG1, BTG4, C12orf57, C15orf40, C17orf75, C1QL1, C1QTNF1, C1QTNF3, C1orf21, C1orf53, C4orf46, C5orf24, C6orf89, CA13, CACNA1C, CACNB4, CAMKMT, CAMTA2, CAP2, CAPN10, CAPN5, CASC3, CASP9, CASTOR1, CBR4, CBS, CBX2, CC2D2B, CCBE1, CCDC12, CCDC148, CCDC24, CCDC43, CCDC88C, CCDC93, CCDC9B, CCL4L1, CCNB1IP1, CCND1, CCNG1, CCT6A, CCZ1, CD109, CD300LF, CDC16, CDC42EP2, CDCP1, CDHR1, CDK12, CDK13, CDK14, CDK8, CDKAL1, CDON, CDS2, CDYL, CEMIP2, CENPN, CENPS-CORT, CEP15, CERS6, CES2, CFAP20DC, CGNL1, CHAMP1, CHD6, CHD8, CHM, CHMP4A, CHMP6, CHST11, CIART, CISD1, CKAP2, CKS1B, CLCA4, CLCC1, CLCN3, CLOCK, CLVS2, CNN2, CNRIP1, COA3, COA5, COA7, COG5, COG8, COL4A1, COL4A2, COL4A5, COL6A3, COMMD6, COPG2, COPRS, COPS6, COPZ2, CORO2A, COX11, COX6A1, COXFA4L3, CP, CPA5, CPAP, CPT1A, CRBN, CREB1, CREBL2, CREBRF, CRLF3, CSF1, CSNK1G3, CSRP1, CTC1, CTHRC1, CTPS2, CUL1, CUL4A, CXCL1, CXCL2, CXCL5, CXCL8, CXorf38, CYP2E1, CYP2U1, CYP4F11, CYP4V2, DAAM1, DAB2IP, DACT1, DAP, DBNL, DCAF11, DCAF15, DCAF6, DCTD, DCTN1, DCTN3, DCUN1D2, DDAH1, DDAH2, DDIT4L, DDR1, DDX27, DDX47, DECR2, DENND1B, DEPP1, DERL3, DGKA, DGKH, DHRS1, DHRS7B, DHRS9, DHX16, DHX8, DIAPH3, DIRAS2, DIXDC1, DLG4, DLST, DMAC2L, DMD, DMGDH, DMTN, DNAAF11, DNAAF5, DNAJB1, DNAJB13, DNAJB4, DNAJC1, DNAJC12, DNAJC14, DNAJC15, DNAJC18, DNAJC28, DNASE1, DNASE2, DNM1L, DOCK2, DOCK9, DOK4, DPH6, DPYSL2, DRC4, DSE, DSTN, DTX3L, DUSP10, DUSP12, DUSP3, DUSP7, DYM, DYNC1H1, DYNC1I2, ECHS1, ECM1, EDA2R, EDC3, EDIL3, EEF1A1, EEF1AKMT1, EEF2KMT, EFHD2, EGFLAM, EGLN3, EHD2, EHD3, EID3, EIF1, EIF2AK1, EIF2B5, EIF3B, EIF4G3, ELAC1, ELF1, ELK3, ELMO2, ELOA, ELP5, EMC10, EMC4, EMC9, ENOSF1, ENPEP, ENTPD1, ENTPD4, EPB41, EPB41L5, EPCAM, EPDR1, EPHA4, EPHX2, EPHX4, EPRS1, ERAL1, EREG, ERICH3, ERO1A, ESD, EVC2, EXD2, EXOSC8, EYS, F2, F2RL1, F8, FABP6, FADS3, FAH, FAM163B, FAM171B, FAM174B, FAM185A, FAM199X, FAM20C, FAM217B, FAM50B, FAM81A, FAM86B1, FAM89A, FAM90A7, FARP1, FARP2, FARS2, FASTK, FBN1, FBXL3, FBXO8, FDXR, FEZ1, FIGN, FILIP1L, FKBP7, FLG, FLNA, FMN1, FMO4, FN3K, FNDC3A, FNDC4, FNIP2, FOXA1, FOXA2, FOXK1, FOXL1, FOXO3B, FRK, FRMD4A, FRS2, FRY, FRYL, FSCN1, FURIN, FXYD4, G0S2, G6PC3, GABARAP, GABARAPL2, GAD1, GADD45B, GALNS, GALNT11, GALNT18, GALNT7, GATA3, GATD1, GCNT4, GDAP1, GDF11, GDPGP1, GGA2, GGCX, GIGYF2, GINS1, GLIS1, GLRX, GLT8D2, GLUD2, GLYR1, GMEB2, GNA11, GNB5, GNG4, GNPDA1, GNPTAB, GOPC, GORASP1, GOSR2, GPALPP1, GPANK1, GPC4, GPHN, GPR107, GPR132, GPR180, GPR78, GPX3, GRAMD1C, GRAP, GRB10, GRB14, GRIP1, GSS, GSTM2, GSTM3, GSTP1, GSTT2, GSTZ1, GTPBP2, GTSE1, GUCA1C, GULP1, H1-3, H2AX, H4C9, HAS2, HECTD2, HECTD4, HEMK2, HEY2, HIF1A, HINT2, HIVEP2, HK2, HLA-DMB, HLF, HMCES, HMGN1, HNRNPC, HOGA1, HOOK1, HOXA2, HOXA3, HOXA4, HOXA7, HOXD10, HOXD11, HPGD, HPSE, HROB, HSD17B12, HSP90AB1, HSPH1, IDH2, IFI27, IFI27L2, IFIT1, IFITM2, IFNAR2, IFNGR2, IFT20, IGBP1, IGF2BP2, IGFBP4, IL10RB, IL17RD, IL18, IL18BP, IL1R1, IL1R2, IL27RA, IL6, IL6R, IMPACT, IMPDH2, ING2, INPP4A, INPP4B, INTS1, INTS15, INTS6, IPPK, IRF2, IRS1, IRS2, ITCH, ITFG2, ITGA3, ITGA6, ITPR1, JCAD, JPH1, KANSL2, KANSL3, KAT6B, KATNAL1, KBTBD3, KCNC4, KCNH2, KCNIP1, KCNMA1, KCTD4, KDM5B, KHDC4, KIAA0319L, KIAA0513, KIF2C, KLF12, KLHL4, KPNA3, KPNA5, KPNB1, KRT19, KRTAP27-1, L1CAM, L3HYPDH, LAMP1, LAPTM4B, LASP1, LATS1, LCOR, LEF1, LFNG, LGALS3, LGALSL, LHFPL6, LIFR, LIG3, LIN9, LMAN2, LNX2, LONRF3, LPAR1, LPCAT4, LPIN2, LRIG1, LRRC14, LRRC31, LRRC59, LRRC8A, LRRFIP1, LSM4, LSM5, LTBP1, LTBP3, LURAP1L, LY96, MACROH2A1, MAD1L1, MAGEC3, MAMDC4, MAP2K3, MAP3K12, MAP3K4, MAP3K5, MAP3K7CL, MAP3K8, MAPK1IP1L, MAPRE1, MARF1, MAST3, MAU2, MAVS, MBD4, MBD5, MCCC1, MCOLN2, MCOLN3, MDGA2, MDH1B, ME1, MEA1, MECOM, MED1, MED12, MED16, MED20, MED21, MED24, MED4, MELTF, MEST, MET, METAP1D, METTL17, METTL23, METTL3, MEX3C, MFF, MGAT4A, MGMT, MGST3, MICAL3, MINDY4, MINK1, MIOS, MIS18A, MLEC, MLLT6, MLPH, MMADHC, MMP13, MMP2, MOCOS, MON1B, MORC4, MORN2, MOXD1, MPHOSPH8, MRC2, MRGBP, MRM2, MRPL10, MRPL34, MRPL45, MRPL46, MRPL50, MRPL52, MRPL57, MRPS5, MSC, MSH5, MSI1, MSL1, MSN, MSRB3, MT-CO3, MTIF3, MTMR11, MTMR6, MXRA5, MYG1, MYL12B, MYO1B, MYO1C, N4BP2L2, NAA30, NAGA, NAPA, NBL1, NBR1, NCAPH, NCKAP1, NCOA2, NCOA3, NCOA4, NCOR1, NCSTN, NDC1, NDFIP2, NDRG1, NDRG3, NDUFB3, NDUFB8, NDUFS1, NDUFS2, NECAP2, NEDD9, NEK3, NEK4, NELFCD, NEMP2, NEUROG1, NF1, NFE2L1, NFIB, NFKBIA, NGDN, NHERF2, NID2, NIF3L1, NIPAL2, NIPSNAP3A, NKIRAS2, NME3, NMNAT2, NMT1, NOL6, NOL7, NONO, NPEPPS, NPL, NR0B1, NR1D2, NR2F2, NRM, NRP2, NRXN3, NSFL1C, NTNG2, NTRK3, NUBPL, NUDT11, NUDT13, NUDT5, NUDT7, NUP58, NXPH1, NXT2, OBI1, ODR4, ONECUT2, OR2T6, OR4A15, OR52A5, OR52B4, OSBPL11, OSBPL6, OTUD3, OXA1L, P2RY2, P2RY6, P3H2, P3H4, P4HA1, P4HB, PAG1, PAN3, PARD6G, PARL, PARP3, PARP4, PATJ, PATZ1, PAX6, PBDC1, PBLD, PBX3, PCCA, PCDH12, PCDHB2, PCGF1, PCGF2, PCID2, PCMTD2, PCOLCE2, PCSK4, PCSK5, PCYOX1, PCYOX1L, PDE10A, PDE11A, PDE4DIP, PDE6D, PDGFA, PDIA4, PDIA6, PDK3, PDLIM1, PDS5B, PEDS1, PFDN1, PGAP6, PGK1, PGLYRP2, PGM1, PGPEP1, PHF14, PHRF1, PIAS1, PIAS2, PIGM, PIGO, PIGS, PIGV, PIGW, PIK3AP1, PIKFYVE, PIN1, PIP4K2B, PIP4P1, PKD1L3, PKP3, PLA2R1, PLCB1, PLCE1, PLCXD1, PLEKHH2, PLPP3, PLPP6, PLXDC2, PMP22, PMPCB, PNLIPRP3, POGLUT2, POLDIP2, POLH, POLR1C, POLR1D, POLR1H, POLR2A, POLR2G, PORCN, POU4F1, PPFIBP2, PPIL6, PPM1B, PPP1R21, PPP1R26, PPP1R3D, PPP1R3E, PPP1R7, PPP2R5E, PPP4R4, PPT1, PRDX2, PRDX3, PREPL, PRKAB1, PRKCI, PRKCQ, PRMT2IP, PRMT5, PRMT6, PROCR, PROSER1, PRPF18, PRR3, PRR5L, PRRC2B, PRRG1, PRRG4, PSG5, PSG7, PSMA6, PSMB3, PSMB5, PSMD11, PSMD14, PSMD3, PSMD6, PSMF1, PSPC1, PTBP2, PTBP3, PTDSS1, PTER, PTGFRN, PTGIS, PTHLH, PTMS, PTOV1, PTPN1, PTPN18, PTPN22, PTPN3, PTPN4, PTPN6, PTPN9, PTPRK, PTPRU, PTX3, PYGB, QKI, QRFPR, QRSL1, R3HDM1, RAB26, RAB29, RAB2B, RAB31, RAB36, RAB3D, RAB5A, RAB5IF, RAD51D, RAPGEF2, RAPGEF3, RARRES1, RARS2, RASSF4, RB1, RBCK1, RBM15B, RBM42, RBMS1, RBMX, RC3H2, RCBTB1, RCCD1, REEP6, REPS1, RETREG3, RFC3, RFFL, RFT1, RFTN1, RFX5, RGL2, RGL3, RGS17, RGS19, RHBDF1, RHBDF2, RHOF, RIC8A, RILPL2, RIMS1, RIN1, RING1, RIOK3, RIPK4, RMI2, RMND5A, RNASEK, RNASEL, RNASET2, RNF149, RNF207, RNF213, RNF24, RNF31, ROBO1, ROR1, ROR2, RPA1, RPL14, RPL15, RPL17, RPL23, RPL27, RPL41, RPL5, RPS12, RPS23, RPS4X, RPS4Y2, RPS6, RPS6KA2, RRAD, RRP15, RRP36, RSRP1, RSU1, RTN2, RTN4IP1, RTN4R, RTN4RL2, RUNDC1, RUNX1, RUNX2, S1PR1, SAA1, SAMD12, SAMHD1, SAP18, SARM1, SASH1, SCG5, SCRN1, SDC2, SDCBP, SDF2, SDK1, SEC16B, SEMA4F, SEMA5B, SERPINA1, SERPINB9, SERPIND1, SERTAD1, SFMBT1, SFMBT2, SFR1, SFSWAP, SH3BGRL2, SH3BP5, SH3PXD2B, SHC1, SHC3, SHISA2, SHKBP1, SHLD1, SIK1, SIPA1L2, SIRPA, SKA3, SLA2, SLAMF6, SLC16A1, SLC16A12, SLC16A2, SLC16A4, SLC19A3, SLC22A15, SLC23A2, SLC25A15, SLC25A39, SLC26A7, SLC2A1, SLC2A9, SLC35A1, SLC35A5, SLC35D4, SLC35E3, SLC38A5, SLC39A14, SLC39A9, SLC43A1, SLC43A3, SLC47A2, SLC4A3, SLC5A6, SLC68A1, SLC6A12, SLC6A9, SLC71A2, SLC7A6, SLC8A1, SLC9A7, SLC9A9, SLCO2A1, SLCO4C1, SLFN11, SLIT2, SMAD5, SMARCA1, SMARCA2, SMARCAL1, SMARCD1, SMARCE1, SMIM14, SMIM8, SMN1, SMOX, SMPD4, SMU1, SNAP25, SNAPC1, SNRNP200, SNRNP48, SNRPN, SNX12, SOD1, SORBS1, SOX13, SOX2, SP2, SP4, SPAG4, SPAG6, SPART, SPC25, SPCS1, SPECC1, SPIN3, SPIN4, SPNS2, SQOR, SRGN, SS18, SS18L1, SSX2, ST6GALNAC2, ST6GALNAC3, STAMBP, STARD3, STC1, STEAP1, STING1, STK11IP, STK17A, STK24, STK33, STK40, STMN1, STRAP, STS, STYXL1, SUGT1, SUMF2, SUMO3, SUN1, SUPT16H, SUPT20H, SUPT3H, SUPT6H, SUSD1, SUSD4, SYK, SYNCRIP, SYNE3, SYNRG, SYT12, SZRD1, TACC2, TADA2A, TAF11, TAF4B, TAF7, TAGLN, TAPBP, TAPT1, TATDN2, TBC1D1, TBC1D23, TBP, TBX15, TCEANC2, TCERG1, TCF4, TCF7, TCOF1, TCTN2, TDRD3, TEFM, TENT5A, TERF1, TEX15, TEX30, TFAP2A, TFAP2C, TFB1M, TFDP1, TFPI2, TFR2, TGFBRAP1, TGOLN2, THAP1, THBS1, THUMPD3, TIMM21, TINAG, TINF2, TJAP1, TLCD1, TLN2, TLR2, TM2D3, TM9SF1, TMBIM1, TMED10, TMED5, TMEM106A, TMEM109, TMEM127, TMEM141, TMEM144, TMEM14B, TMEM158, TMEM171, TMEM185B, TMEM192, TMEM212, TMEM237, TMEM37, TMEM43, TMEM71, TMEM89, TMEM94, TMEM98, TMLHE, TMOD2, TMTC4, TNFAIP3, TNFAIP8, TNFRSF11B, TNFSF10, TNFSF15, TNIP1, TNKS2, TNNI3K, TNNT1, TOMM7, TOP1, TOX, TOX4, TP53, TP53BP2, TP53RK, TPGS2, TPP2, TPRN, TPT1, TRABD2A, TRAF3IP2, TRAFD1, TRAPPC1, TRAPPC11, TRDMT1, TRIB2, TRIM39, TRIM43, TRIM44, TRIM45, TRIM6-TRIM34, TRIM9, TRPC1, TRPM4, TRPS1, TRPV4, TRRAP, TSPAN15, TSPAN2, TTC5, TTL, TTLL4, TUBGCP2, TUBGCP3, TULP4, TXLNA, TXNDC11, TXNL4A, TYW2, UBE2C, UBE2D1, UBE2E1, UBE2G1, UBE2O, UBE3B, UBN1, UBXN4, UFSP2, UGGT1, ULK2, UNKL, UPP1, UQCC1, UQCRC1, UQCRH, USP18, USP31, USP39, USP42, USP48, USP54, USPL1, UTP18, UTP6, VAMP2, VAMP7, VCP, VGLL4, VHL, VIPAS39, VMA12, VOPP1, VPS36, VPS52, VRK1, VSTM4, VWA5A, VWA8, VXN, WAPL, WASF3, WASHC4, WDR12, WDR46, WDR55, WDR6, WHRN, WNK1, WRNIP1, WTAP, WWC2, XAF1, XPO4, XPOT, XYLT2, YARS2, YEATS2, YIF1A, YWHAB, ZBTB2, ZBTB3, ZC3H12A, ZDHHC13, ZDHHC20, ZDHHC4, ZDHHC7, ZDHHC9, ZFAND2A, ZFAND6, ZFPM2, ZMAT3, ZMIZ2, ZMYM2, ZMYND8, ZNF140, ZNF207, ZNF212, ZNF236, ZNF274, ZNF324, ZNF33B, ZNF384, ZNF385A, ZNF395, ZNF486, ZNF490, ZNF511, ZNF516, ZNF594, ZNF606, ZNF619, ZNF630, ZNF674, ZNF695, ZNF713, ZNF726, ZNF746, ZNF770, ZNF85, ZNFX1, ZNHIT3, ZSCAN18, ZSCAN2, ZSCAN26, ZSCAN32, ZSWIM1, ZZEF1
